Paper: PMC4755526
Source: Rummagene, which extracts columns of genes from supplementary tables. Genes are given as human symbols even where the study used another organism, and not in the table's order.

Column: supp_dsv035_dsv035supp_table3-3.xlsx-Sheet1-Unnamed_2
Caption: Supplementary Data
Genes (5): C6, C4A, C9, C7, C5
